Paper: PMC7847443
Gene lists read by software from the paper's tables and supplementary files (Rummagene). Names were converted to human gene symbols, whatever the organism studied; row order is not kept.

Column: 401_2020_2252_MOESM2_ESM.xlsx-Sig_UP-gene
Caption: Supplementary Data 1 (XLSX 171 kb)
Genes (89): ABCD2, ADAM12, ANTXR1, AP1S2, C11orf87, CACNA2D1, CACNG2, CACNG3, CALR, CCND1, CD99, CDK2AP1, CHL1, CHRM3, CIP2A, CKAP2, CLIC4, COLEC12, CRISPLD1, CSPG5, CXCR4, DAB2, DHFR, DHRS3, DRP2, ENC1, ENOX2, EPHA5, ETNK1, FAM114A1, FAT1, FMN2, FREM3, GAB1, GABRE, GOPC, GPM6B, HMGN3, HSPB8, IGFBP2, INPP5F, INSYN2B, IRS1, ITGB5, JAM2, KCNN3, KLF12, LAMB1, LAPTM4B, LYPD6, MARCHF3, MATN2, MCM4, MEST, MN1, MSRB3, NFE2L2, NTRK2, OLFML2B, PCDHA6, PDCD4, PDE4D, PDIA6, PIPOX, PLPP3, PNRC1, PRR11, PSAT1, PTPN13, PTPRZ1, SACK1D, SEMA5A, SERPINH1, SHROOM3, SLC22A23, SPATS2L, SPON1, SPRED1, ST8SIA6, TAGLN2, TEAD1, TGFB2, TRIM4, TRPC4, VCL, ZNF22, ZNF229, ZNF280D, ZNF585B

Column: 401_2020_2252_MOESM2_ESM.xlsx-Sig_UP-gene_name
Caption: Supplementary Data 1 (XLSX 171 kb)
Genes (89): ABCD2, ADAM12, ANTXR1, AP1S2, C11orf87, CACNA2D1, CACNG2, CACNG3, CALR, CCND1, CD99, CDK2AP1, CHL1, CHRM3, CIP2A, CKAP2, CLIC4, COLEC12, CRISPLD1, CSPG5, CXCR4, DAB2, DHFR, DHRS3, DRP2, ENC1, ENOX2, EPHA5, ETNK1, F8A1, FAM114A1, FAT1, FMN2, FREM3, GAB1, GABRE, GOPC, GPM6B, HMGN3, HSPB8, IGFBP2, INPP5F, INSYN2B, IRS1, ITGB5, JAM2, KCNN3, KLF12, LAMB1, LAPTM4B, LYPD6, MATN2, MCM4, MEST, MN1, MSRB3, NFE2L2, NTRK2, OLFML2B, PCDHA6, PDCD4, PDE4D, PDIA6, PIPOX, PLPP3, PNRC1, PRR11, PSAT1, PTPN13, PTPRZ1, SACK1D, SEMA5A, SERPINH1, SHROOM3, SLC22A23, SPATS2L, SPON1, SPRED1, ST8SIA6, TAGLN2, TEAD1, TGFB2, TRIM4, TRPC4, VCL, ZNF22, ZNF229, ZNF280D, ZNF585B

Column: 401_2020_2252_MOESM2_ESM.xlsx-Sig_DOWN-gene
Caption: Supplementary Data 1 (XLSX 171 kb)
Genes (94): ADA2, ADAM11, AFF2, AKAP8L, ANKZF1, ASIC3, BEND4, BICDL1, BTBD2, BTNL9, CACNA1H, CACNA1I, CELF3, CHRD, CORO2A, CPNE7, DDAH2, DLL3, DMRT3, DUSP15, FAM131A, GAA, GAB2, GABRA2, GABRB1, GAD1, GFRA2, HOXA7, HOXD8, HPCA, HSPA6, ICAM5, INPP5J, JMJD7-PLA2G4B, KHDRBS3, KIF17, KIF26A, KISS1R, LHX1, LMO4, LPCAT4, LZTS2, MAB21L2, MAPK12, MEIS3, MINK1, MST1, MYCL, MYT1, NGFR, NKAIN4, PADI2, PCDHA4, PCDHGB7, PHACTR3, PLCH1, PLCH2, PMEL, PPL, RADX, RAP1GAP, RHOF, SCML1, SH2D5, SHC2, SLC12A7, SLC7A8, SMYD5, SPEG, SPOCK1, ST3GAL1, STAR, STARD5, STAT5A, STK32A, STX3, SYT7, TBL3, THSD7A, TIMM17B, TMEM191B, TP53I11, TPD52, TRPM4, TTLL9, TUBG2, ULK3, UNC119, UNC13B, VEGFA, XKR7, ZNF692, ZNF83, ZSCAN18

Column: 401_2020_2252_MOESM2_ESM.xlsx-Sig_DOWN-gene_name
Caption: Supplementary Data 1 (XLSX 171 kb)
Genes (101): ADA2, ADAM11, AFF2, AKAP8L, ANKZF1, ASIC3, BEND4, BICDL1, BTBD2, BTNL9, CACNA1H, CACNA1I, CELF3, CHRD, CORO2A, CPNE7, DDAH2, DLL3, DMRT3, DUSP15, FAM131A, GAA, GAB2, GABRA2, GABRB1, GAD1, GFRA2, HOXA7, HOXD8, HPCA, HSPA6, ICAM5, INPP5J, JMJD7-PLA2G4B, KHDRBS3, KIF17, KIF26A, KISS1R, LHX1, LMO4, LPCAT4, LZTS2, MAB21L2, MAPK12, MEIS3, MINK1, MST1, MT-CO2, MT-CO3, MT-ND1, MT-ND2, MT-ND4, MT-ND4L, MT-ND5, MYCL, MYT1, NGFR, NKAIN4, PADI2, PCDHA4, PCDHGB7, PHACTR3, PLCH1, PLCH2, PMEL, PPL, RADX, RAP1GAP, RHOF, SCML1, SH2D5, SHC2, SLC12A7, SLC7A8, SMYD5, SPEG, SPOCK1, ST3GAL1, STAR, STARD5, STAT5A, STK32A, STX3, SYT7, TBL3, THSD7A, TIMM17B, TMEM191B, TP53I11, TPD52, TRPM4, TTLL9, TUBG2, ULK3, UNC119, UNC13B, VEGFA, XKR7, ZNF692, ZNF83, ZSCAN18
